Paper: PMC7722519
Gene lists read by software from the paper's tables and supplementary files (Rummagene). Names were converted to human gene symbols, whatever the organism studied; row order is not kept.

Column: v1.xml-Table_2-Gene_a
Genes (8): ACACA, CAPN9, GFI1, LRRC14B, SKIDA1, TBC1D5, TBX2, ZNF496
